Paper: PMC10909577
Gene lists read by software from the paper's tables and supplementary files (Rummagene). Names were converted to human gene symbols, whatever the organism studied; row order is not kept.

Column: mmc1.docx-0-Primer_name
Genes (17): ANKRD1, ATP5F1B, ATP5MC1, CAT, CCN2, GAPDH, GLS, HK2, LDHA, MT-CO1, PFKM, PKM, RUNX2, SDHB, SLC1A5, SLC2A1, SOD2

Column: mmc1.docx-1-Target_Protein
Genes (8): GAPDH, HK2, LATS1, LDHA, MFN1, MFN2, TOMM20, YAP1
